Paper: PMC2703796
Gene lists read by software from the paper's tables and supplementary files (Rummagene). Names were converted to human gene symbols, whatever the organism studied; row order is not kept.

Column: pone.0006162.s004.xls-Sheet1-Unnamed_1
Caption: of 2,087 candidate HKGs with low 0's proportions in all three datasets were selected (**Table S2**)  A list of 2,087 candidate housekeeping genes(0.86 MB XLS)  Click here for additional data file
Genes (2027): AAMP, AASDHPPT, ABCE1, ABCF1, ABHD12, ABHD17A, ACADVL, ACO2, ACOX1, ACP1, ACSL3, ACTB, ACTG1, ACTL6A, ACTN4, ACTR1B, ACTR2, ACTR3, ADAM15, ADAR, ADD1, ADD3, ADH5, ADI1, ADIPOR1, ADRM1, ADSL, ADSS2, AEBP2, AFAP1, AFTPH, AGPAT1, AGTRAP, AHCYL1, AHSA1, AIMP1, AIP, AK1, AKAP1, AKAP13, AKAP8L, AKAP9, AKIRIN1, AKR1A1, AKT2, ALAS1, ALDH2, ALDH9A1, ALDOA, AMD1, AMPD2, ANAPC11, ANAPC13, ANAPC16, ANAPC5, ANAPC7, ANKHD1, ANKRD10, ANKRD11, ANP32A, ANP32B, ANP32E, ANXA1, ANXA11, ANXA2, ANXA5, ANXA6, ANXA7, AP2B1, AP2M1, AP2S1, AP3D1, APEH, APEX1, APH1A, API5, APLP2, APMAP, APOO, APP, APRT, ARAF, ARF1, ARF3, ARF4, ARF5, ARF6, ARFGAP2, ARFIP2, ARHGAP1, ARHGAP21, ARHGDIA, ARHGEF1, ARHGEF2, ARID1B, ARIH2, ARL1, ARL2, ARL2BP, ARL5A, ARL6IP4, ARL6IP5, ARL8B, ARPC1A, ARPC1B, ARPC2, ARPC3, ARPC5, ARPP19, ASAH1, ASCC2, ASNS, ASXL1, ATAD1, ATAD3A, ATF4, ATG4B, ATG9A, ATMIN, ATN1, ATP1A1, ATP1B3, ATP2A2, ATP2C1, ATP5F1A, ATP5F1B, ATP5F1C, ATP5F1D, ATP5F1E, ATP5IF1, ATP5MC1, ATP5MC2, ATP5MC3, ATP5MG, ATP5MJ, ATP5PB, ATP5PF, ATP5PO, ATP6AP1, ATP6AP2, ATP6V0B, ATP6V0C, ATP6V0D1, ATP6V0E1, ATP6V1B2, ATP6V1D, ATP6V1E1, ATP6V1G1, ATRAID, ATRX, ATXN10, ATXN2L, AUP1, AURKAIP1, AZI2, AZIN1, B2M, B4GALT2, BABAM1, BANF1, BAZ1B, BAZ2A, BBX, BCAP31, BCAR1, BCAS3, BCCIP, BCKDHA, BCKDK, BCLAF1, BECN1, BEX3, BIN1, BIRC6, BLCAP, BLOC1S2, BLVRB, BMI1, BMS1, BNIP2, BNIP3L, BRAT1, BRD2, BRD4, BRK1, BSG, BST2, BTBD1, BTBD2, BTF3, BTF3L4, BTG1, BTN3A2, BUB3, BUD23, BUD31, BZW1, BZW2, C11orf58, C11orf68, C14orf119, C19orf53, C1QBP, C6orf62, C9orf78, CAB39, CALCOCO1, CALCOCO2, CALD1, CALM1, CALM2, CALM3, CALR, CALU, CAMTA2, CANT1, CANX, CAP1, CAPN1, CAPNS1, CAPRIN1, CAPZA1, CAPZA2, CAPZB, CARM1, CARS1, CASC3, CAST, CAT, CBX3, CBX6, CCAR2, CCDC137, CCDC14, CCDC47, CCM2, CCN1, CCNB1IP1, CCND1, CCND3, CCNG1, CCNH, CCNI, CCNL1, CCNY, CCT2, CCT3, CCT4, CCT6A, CCT7, CCT8, CD151, CD164, CD24, CD2BP2, CD320, CD44, CD46, CD47, CD59, CD63, CD74, CD81, CD9, CD99, CDC123, CDC27, CDC37, CDC42, CDCA4, CDIPT, CDK10, CDK11B, CDK13, CDK16, CDK2AP1, CDK4, CDK5RAP1, CDK5RAP3, CDKN1A, CDV3, CEBPB, CEBPZ, CENPB, CEP170, CERS2, CERS5, CFAP20, CFDP1, CFL1, CFL2, CGGBP1, CHCHD10, CHCHD2, CHD4, CHERP, CHID1, CHLSN, CHMP1A, CHMP2A, CHMP2B, CHPF, CHTF8, CHTOP, CIAO1, CIAO2A, CIAO2B, CINP, CIRBP, CIZ1, CKAP5, CKB, CKS1B, CLCN7, CLDND1, CLIC4, CLIP1, CLK1, CLNS1A, CLPP, CLPTM1L, CLSTN1, CLTA, CLU, CMAS, CMPK1, CMTM3, CNBP, CNN2, CNN3, CNOT1, CNOT7, CNPY2, COA3, COL18A1, COL1A1, COL6A1, COL6A2, COMMD9, COMT, COPB1, COPB2, COPE, COPG1, COPS2, COPS4, COPS6, COPS7A, COPS8, COPZ1, COQ5, CORO1C, COTL1, COX11, COX20, COX4I1, COX5A, COX6A1, COX6B1, COX6C, COX7A2L, COX8A, COXFA4, CPM, CPNE1, CPSF4, CPSF6, CRCP, CREB3, CREG1, CRK, CRTAP, CS, CSK, CSNK1A1, CSNK1E, CSNK2A2, CSNK2B, CSRP1, CST3, CSTB, CTBP1, CTDNEP1, CTDSP1, CTDSP2, CTNNAL1, CTNNB1, CTNND1, CTSB, CTSC, CTSD, CTTN, CUEDC2, CUL1, CUL3, CUTA, CUX1, CWC15, CXXC1, CXXC5, CYB561A3, CYB5B, CYB5R3, CYC1, CYCS, CZIB, DAD1, DAG1, DAP, DARS1, DAZAP1, DAZAP2, DBI, DBNL, DCAF12, DCAF7, DCAF8, DCTD, DCTN1, DCTN2, DCTPP1, DCUN1D5, DCXR, DDB1, DDIT4, DDOST, DDRGK1, DDX1, DDX17, DDX21, DDX23, DDX24, DDX27, DDX39A, DDX3X, DDX41, DDX42, DDX46, DDX47, DDX49, DDX5, DDX54, DEDD, DEDD2, DEK, DELE1, DENND1A, DENND2B, DENR, DERL1, DESI2, DGCR2, DGKI, DGKZ, DGLUCY, DGUOK, DHCR24, DHFR, DHPS, DHX30, DHX38, DHX9, DIABLO, DIMT1, DKC1, DLGAP4, DNAJB1, DNAJB6, DNAJC8, DNM2, DNPEP, DNTTIP2, DPAGT1, DPH1, DPP7, DPYSL2, DR1, DST, DSTN, DTL, DTYMK, DUSP3, DUSP6, DUT, DVL1, DYNC1I2, DYNC1LI2, DYNLL1, DYNLRB1, DYRK1A, E2F4, EBNA1BP2, ECHS1, EDC3, EDF1, EEF1A1, EEF1B2, EEF1D, EEF1G, EEF2, EFHD2, EFTUD2, EGLN2, EHD2, EI24, EID1, EIF1, EIF1AX, EIF1B, EIF2A, EIF2AK1, EIF2S2, EIF3A, EIF3B, EIF3C, EIF3D, EIF3E, EIF3F, EIF3G, EIF3H, EIF3I, EIF3J, EIF3K, EIF3L, EIF4A1, EIF4A2, EIF4A3, EIF4B, EIF4E2, EIF4EBP1, EIF4EBP2, EIF4G1, EIF4G2, EIF4G3, EIF4H, EIF5, EIF5A, EIF6, ELAVL1, ELMO2, ELOC, ELOF1, ELOVL5, ELP3, ELP5, EMC3, EMC6, EMC8, EMD, EML4, EMP1, ENAH, ENO1, ENSA, ENTPD6, EP300, EPHX1, ERBIN, ERGIC1, ERGIC3, ERH, ERI3, ERP29, ERP44, ESD, ESRRA, ESYT2, ETFB, EVL, EWSR1, EXOC7, EXOSC7, EXT2, EZR, F11R, FAAP20, FADD, FADS2, FAF2, FAM120A, FAM120AOS, FAM32A, FAM50A, FAM89B, FAM91A1, FAR1, FARSA, FASN, FASTK, FAU, FBL, FBLN1, FBRS, FBXL5, FBXO11, FBXO21, FBXO31, FBXO7, FBXO9, FBXW11, FBXW2, FBXW5, FDFT1, FDPS, FEZ2, FH, FIBP, FIS1, FKBP10, FKBP1A, FKBP3, FKBP4, FKBP5, FKBP8, FLII, FLNA, FLNB, FLOT1, FLOT2, FNDC3A, FNTA, FOXJ3, FOXN3, FOXO3, FOXP1, FSCN1, FTH1, FTL, FUBP3, FUCA2, FURIN, FUS, FUT8, G3BP1, G3BP2, G6PD, GABARAP, GABARAPL2, GADD45GIP1, GAK, GALNT2, GANAB, GAPDH, GART, GATAD2A, GATD3, GBA2, GBF1, GCSH, GDE1, GDI1, GDI2, GET4, GGA1, GGA2, GHITM, GIGYF2, GIPC1, GJA1, GLG1, GLO1, GLOD4, GLRX3, GLS, GLTP, GLUD1, GLUL, GMFB, GNA13, GNAI2, GNAI3, GNAQ, GNAS, GNB1, GNB2, GNG12, GNPDA1, GNPTG, GNS, GOLM2, GOLPH3, GOT2, GPAA1, GPAT4, GPBP1, GPI, GPN2, GPS1, GPS2, GPX1, GPX4, GRB2, GRINA, GRN, GSDMD, GSN, GSPT1, GSS, GSTK1, GSTO1, GSTP1, GSTZ1, GTF2I, GTF3A, GUK1, GYG1, H1-0, H2AZ1, H2AZ2, H3-3A, H3-3B, HACL2, HADHB, HAGH, HARS1, HARS2, HAX1, HBP1, HBS1L, HDAC7, HDLBP, HERPUD1, HEXB, HGS, HIGD1A, HINT1, HLA-A, HLA-B, HLA-C, HLA-E, HM13, HMCES, HMG20B, HMGA1, HMGB1, HMGB2, HMGN1, HMGN2, HMGN3, HMOX2, HNRNPA0, HNRNPA1, HNRNPA2B1, HNRNPA3, HNRNPAB, HNRNPC, HNRNPD, HNRNPDL, HNRNPF, HNRNPH1, HNRNPH3, HNRNPK, HNRNPL, HNRNPM, HNRNPR, HNRNPU, HNRNPUL1, HP1BP3, HPCAL1, HSBP1, HSD17B12, HSDL2, HSP90AB1, HSP90B1, HSPA13, HSPA1A, HSPA4, HSPA5, HSPA8, HSPA9, HSPB1, HSPBP1, HSPD1, HSPE1, HSPH1, HUWE1, IARS2, IBTK, IDE, IDH1, IDH2, IDH3A, IDH3B, IDH3G, IDI1, IER2, IFITM1, IFITM2, IFITM3, IFNAR1, IFNGR2, IFRD2, IFT57, IGF1R, IGFBP4, IK, IL13RA1, IL6ST, ILF2, ILK, IMP3, IMPDH2, INPPL1, INTS3, INTS7, IP6K2, IPO5, IQGAP1, IRAK1, IRF2BP2, IRF3, IRS2, ISY1, ITGA3, ITGB1, ITM2B, ITM2C, ITPK1, ITPRID2, IVNS1ABP, JPT1, JTB, JUP, KANK2, KANSL1, KARS1, KBTBD2, KCMF1, KDELR1, KDELR2, KDM2A, KDM2B, KDM3B, KDSR, KHDRBS1, KHSRP, KIAA0319L, KIF1C, KLC1, KLF6, KLHDC2, KLHDC3, KMT2E, KPNA4, KPNA6, KPNB1, KRAS, KRT8, KTN1, KXD1, KYAT3, L3MBTL2, LAMP1, LAMP2, LAMTOR1, LAMTOR5, LAP3, LAPTM4A, LAPTM4B, LARP1, LARP4B, LAS1L, LASP1, LBR, LDHA, LDHB, LGALS1, LGALS3, LGALS3BP, LGMN, LIMCH1, LITAF, LMF2, LMNA, LONP2, LPCAT3, LRP10, LRPAP1, LRPPRC, LRRC41, LRRC47, LRRC59, LRRFIP2, LSM14A, LSM4, LSM5, LTAP1, LTBP4, LUC7L2, LUC7L3, LY6E, LYPLA1, LYPLA2, MACF1, MACROH2A1, MAEA, MAF1, MAGED1, MAGED2, MAGEF1, MAMDC2, MAN2B1, MAN2C1, MANF, MAP1LC3B, MAP1S, MAP2K1, MAP2K2, MAP2K3, MAP3K11, MAP4, MAP4K4, MAP7D1, MAPK1, MAPK1IP1L, MAPK3, MAPK6, MAPKAPK2, MAPKAPK3, MARCKS, MARCKSL1, MARK3, MAT2A, MAT2B, MATR3, MAX, MBD3, MBNL1, MBOAT7, MBTPS1, MCL1, MCM5, MCM7, MCMBP, MCTS1, MDH1, MDH2, MEA1, MEAF6, MED1, MED13L, MED15, MED17, MED4, MEMO1, METAP2, METTL17, METTL3, METTL9, MFF, MGAT1, MGAT4B, MGLL, MICOS10, MICU1, MICU2, MIDN, MIF, MKKS, MLEC, MLF2, MLLT6, MLST8, MMADHC, MOCS2, MORF4L1, MORF4L2, MPC1, MPC2, MPG, MPST, MRFAP1, MRFAP1L1, MRPL11, MRPL13, MRPL15, MRPL16, MRPL23, MRPL24, MRPL28, MRPL3, MRPL37, MRPL4, MRPL51, MRPS11, MRPS16, MRPS2, MRPS21, MRPS24, MRPS25, MRPS34, MRPS35, MRPS6, MRPS7, MRTO4, MSN, MSRB1, MTCH1, MTCH2, MTDH, MTHFD1, MTMR14, MTPN, MTX1, MVD, MVP, MXI1, MYDGF, MYG1, MYH9, MYL6, MYL9, MYO10, MYO1C, MZT2B, NAA10, NAA50, NABP2, NACC1, NAE1, NAMPT, NANS, NAP1L1, NAP1L4, NAPA, NARS1, NASP, NAT9, NCAPD2, NCAPH2, NCK2, NCKAP1, NCLN, NCOA3, NCOA4, NCOR2, NDFIP1, NDRG1, NDUFA1, NDUFA11, NDUFA13, NDUFA5, NDUFA8, NDUFA9, NDUFAB1, NDUFAF3, NDUFB10, NDUFB11, NDUFB2, NDUFB4, NDUFB5, NDUFB7, NDUFB8, NDUFB9, NDUFS1, NDUFS2, NDUFS3, NDUFS4, NDUFS5, NDUFS6, NDUFS7, NDUFS8, NDUFV1, NDUFV2, NELFE, NET1, NEU1, NFATC2IP, NFE2L2, NFIC, NFKB1, NFKBIA, NFYC, NGDN, NGRN, NHERF1, NHP2, NINJ1, NIPSNAP2, NMD3, NME1, NME2, NME4, NMRAL1, NMT1, NOB1, NOLC1, NONO, NOP10, NOP58, NOSIP, NPC2, NPDC1, NPEPPS, NPM1, NPTN, NR1H2, NR2F6, NREP, NSA2, NSFL1C, NSL1, NSMCE4A, NT5C3B, NT5DC2, NUB1, NUBP2, NUCB1, NUCKS1, NUCLEOLIN, NUDC, NUDCD3, NUDT3, NUDT4, NUDT5, NUMA1, NUMB, NUP133, NUP153, NUP188, NUP88, NUP93, NUS1, NUTF2, OAF, OAZ1, OAZ2, OCIAD1, ODC1, OGA, OGDH, OGT, OLA1, ORMDL1, OS9, OSER1, OSTC, OTUB1, OTUD5, OXA1L, P4HB, PA2G4, PABPC1, PABPN1, PACS1, PACS2, PACSIN2, PAFAH1B2, PAICS, PAIP2, PALLD, PALM2AKAP2, PAPOLA, PAQR4, PARK7, PARL, PARP1, PBXIP1, PCBP1, PCBP2, PCMT1, PCNA, PCNP, PDAP1, PDCD4, PDCD6IP, PDE4DIP, PDHA1, PDHB, PDIA3, PDIA4, PDIA6, PDLIM1, PDLIM5, PDS5A, PDXK, PEA15, PEBP1, PEF1, PELO, PERP, PES1, PEX14, PEX19, PFDN5, PFKL, PFKP, PFN1, PGAM1, PGD, PGK1, PGM3, PGRMC1, PGRMC2, PHB1, PHB2, PHC2, PHF1, PHF10, PHF23, PHF6, PHPT1, PICALM, PIGF, PIGS, PIGT, PIGY, PIH1D1, PIM3, PIN1, PINK1, PIP4K2B, PITPNA, PITPNC1, PITRM1, PJA2, PKD1, PKM, PKN1, PKP4, PLD3, PLEKHA5, PLEKHJ1, PLEKHM2, PLIN2, PLIN3, PLP2, PLSCR3, PLXNB2, PMF1, PML, PMPCA, PMPCB, PMVK, PNISR, PNPLA2, PNRC2, POLD1, POLD4, POLDIP2, POLR1D, POLR2B, POLR2C, POLR2E, POLR2F, POLR2G, POLR2I, POLR2L, POMGNT1, POMP, POR, PPA1, PPDPF, PPIA, PPIB, PPIE, PPIF, PPM1G, PPME1, PPP1CA, PPP1CB, PPP1CC, PPP1R11, PPP1R12C, PPP1R7, PPP1R8, PPP2CA, PPP2CB, PPP2R1A, PPP2R5C, PPP2R5D, PPP2R5E, PPP3CA, PPP3CB, PPP4C, PPP4R1, PPP5C, PRDX1, PRDX2, PRDX3, PRDX4, PRDX5, PRDX6, PRELID1, PRICKLE4, PRKAG1, PRKAR1A, PRKCSH, PRMT1, PRNP, PRP4K, PRPF19, PRPF31, PRPF4, PRPF6, PRPF8, PRR13, PRRC2A, PRRC2B, PRRC2C, PSAP, PSMA1, PSMA2, PSMA3, PSMA4, PSMA5, PSMA6, PSMA7, PSMB1, PSMB2, PSMB3, PSMB4, PSMB6, PSMB7, PSMC1, PSMC2, PSMC3, PSMC4, PSMC5, PSMC6, PSMD10, PSMD11, PSMD13, PSMD14, PSMD2, PSMD4, PSMD6, PSMD7, PSMD8, PSME1, PSMG2, PTBP1, PTCD3, PTDSS1, PTGES3, PTK2, PTMA, PTMS, PTOV1, PTP4A1, PTP4A2, PTPN12, PTPRA, PTPRF, PTPRG, PTTG1IP, PUF60, PUM2, PXN, PYGB, QDPR, QSOX1, R3HDM4, RAB10, RAB11A, RAB14, RAB18, RAB1A, RAB1B, RAB21, RAB2A, RAB35, RAB5A, RAB5C, RAB5IF, RAB6A, RAB7A, RAB8A, RABL6, RAC1, RACK1, RAD1, RAD21, RAD23A, RAD23B, RAD52, RAF1, RALB, RALGDS, RALY, RAN, RANBP2, RANBP3, RANBP9, RANGAP1, RAP1A, RAP1B, RARS1, RBBP4, RBFOX2, RBM10, RBM17, RBM23, RBM3, RBM39, RBM4, RBM42, RBM5, RBM6, RBM8A, RBPMS, RBX1, RCN1, RCN2, RDH11, REEP3, REPIN1, RER1, RERE, REXO2, RFC3, RGL2, RGS5, RHEB, RHOA, RHOB, RHOBTB1, RHOC, RHOT2, RIC8A, RIOK3, RMDN3, RNF10, RNF11, RNF114, RNF126, RNF130, RNF187, RNF213, RNF220, RNF26, RNF31, RNF40, RNF41, RNH1, RNPEPL1, RNPS1, RPA1, RPA2, RPAIN, RPL10, RPL10A, RPL11, RPL13, RPL13A, RPL14, RPL15, RPL17, RPL18, RPL18A, RPL19, RPL21, RPL22, RPL23, RPL23A, RPL26, RPL27, RPL27A, RPL28, RPL3, RPL30, RPL31, RPL34, RPL35, RPL35A, RPL36, RPL37, RPL37A, RPL38, RPL39, RPL4, RPL41, RPL5, RPL6, RPL7, RPL8, RPL9, RPLP0, RPLP1, RPLP2, RPN1, RPN2, RPRD1A, RPRD2, RPS10, RPS11, RPS12, RPS13, RPS14, RPS15, RPS15A, RPS16, RPS17, RPS18, RPS19, RPS2, RPS20, RPS23, RPS24, RPS25, RPS26, RPS27, RPS27A, RPS27L, RPS28, RPS29, RPS3, RPS3A, RPS4X, RPS5, RPS6, RPS6KA1, RPS7, RPS8, RPS9, RPSA, RRBP1, RRP36, RSL24D1, RSU1, RTCB, RTF2, RTN3, RTN4, RTRAF, RUSF1, RUVBL2, RXRB, RYBP, S100A10, S100A11, S100A6, SAE1, SAFB, SAMM50, SAP18, SAP30BP, SAR1A, SARAF, SARNP, SAT1, SAV1, SBF1, SCAMP3, SCAMP4, SCARB2, SCD, SCP2, SCRN1, SCYL1, SDC1, SDCBP, SDF2, SDF4, SDHB, SDHC, SDHD, SDR39U1, SEC11A, SEC13, SEC22B, SEC23A, SEC24C, SEC31A, SEC61A1, SEC62, SEC63, SELENOF, SELENOH, SELENON, SELENOP, SELENOT, SELENOW, SEPTIN11, SEPTIN7, SEPTIN9, SERBP1, SERF2, SERINC3, SERP1, SERPINB6, SERPINH1, SET, SETX, SF1, SF3A1, SF3A3, SF3B1, SF3B2, SF3B3, SF3B5, SFPQ, SGSM3, SGTA, SH3BGRL, SH3BGRL3, SH3BP5, SH3GL1, SH3GLB2, SHC1, SHISA5, SIRT2, SIVA1, SKIC2, SKIC3, SKIC8, SKP1, SLC1A5, SLC20A1, SLC25A17, SLC25A3, SLC25A38, SLC25A39, SLC25A6, SLC29A1, SLC2A1, SLC30A5, SLC30A9, SLC35A4, SLC35B1, SLC35B2, SLC35E1, SLC35H1, SLC38A2, SLC39A7, SLC39A9, SLC3A2, SLC44A1, SLC52A2, SLC7A1, SMARCB1, SMARCC1, SMARCC2, SMARCD1, SMARCE1, SMC4, SMIM7, SMN2, SMPD4, SMURF1, SNAP23, SND1, SNF8, SNRNP200, SNRNP25, SNRNP27, SNRNP70, SNRPA, SNRPB, SNRPB2, SNRPC, SNRPD2, SNRPD3, SNU13, SNW1, SNX17, SNX3, SNX6, SOD1, SON, SORBS3, SORT1, SOX4, SPCS1, SPCS2, SPG21, SPG7, SPIDR, SPIN1, SPTAN1, SQLE, SQSTM1, SREBF1, SREK1, SRF, SRP14, SRP54, SRP9, SRPRA, SRPRB, SRRM2, SRRT, SRSF1, SRSF10, SRSF11, SRSF2, SRSF3, SRSF4, SRSF5, SRSF6, SRSF7, SSBP1, SSBP3, SSNA1, SSR1, SSR2, SSR3, SSR4, SSRP1, SSU72, ST13, ST6GALNAC6, STARD3NL, STARD7, STAT1, STAT3, STIM1, STIP1, STK10, STK11, STK24, STK25, STK40, STMN1, STOM, STOML2, STRAP, STRN4, STT3A, STT3B, STUB1, STX4, STX7, STXBP3, SUB1, SUCLG1, SUGP2, SULT1A1, SUMF2, SUMO1, SUMO2, SUMO3, SUN1, SUN2, SUPT16H, SUPT4H1, SUPT5H, SUPT6H, SURF4, SVIL, SYAP1, SYF2, SYMPK, SYNCRIP, SYNGR2, SYPL1, SZRD1, TACC1, TAF1D, TAF9, TAGLN2, TALDO1, TAPBP, TAX1BP1, TBC1D22A, TBC1D9B, TBCB, TBL1XR1, TCEA1, TCEAL4, TCEAL8, TCF12, TCF25, TCP1, TECR, TEX261, TFAM, TFE3, TFG, TFRC, TGFB1, TGIF1, TGOLN2, THAP4, THAP7, THEM6, TIA1, TIAL1, TIMM13, TIMM17A, TIMM23, TIMP1, TIMP2, TIMP3, TKT, TLE5, TLN1, TLNRD1, TM4SF1, TM9SF2, TM9SF3, TMA7, TMBIM1, TMBIM6, TMCO1, TMED10, TMED2, TMED3, TMED9, TMEM101, TMEM106C, TMEM109, TMEM123, TMEM127, TMEM147, TMEM14B, TMEM14C, TMEM167A, TMEM184B, TMEM222, TMEM230, TMEM248, TMEM258, TMEM259, TMEM43, TMEM50A, TMEM59, TMEM87A, TMEM9, TMEM9B, TMOD3, TMPO, TMSB10, TMSB4X, TNIP1, TNPO2, TOMM20, TOMM22, TOMM40, TOMM7, TOMM70, TOP1, TOP2B, TPD52L2, TPGS2, TPI1, TPM1, TPM2, TPM3, TPM4, TPR, TPRG1L, TPT1, TRA2B, TRABD, TRAF7, TRAM1, TRAP1, TRAPPC1, TRAPPC12, TRAPPC2L, TRAPPC3, TRIB3, TRIM27, TRIM28, TRIM50, TRIO, TRIOBP, TRIP12, TRIR, TRMT112, TRMT2A, TRPC4AP, TSC22D1, TSC22D3, TSN, TSPAN3, TSPAN4, TSPO, TSPYL1, TTC1, TTC17, TTC19, TTYH3, TUBA1A, TUBA1B, TUBA1C, TUBA4A, TUBB, TUBB4B, TUBB6, TUBG1, TUFM, TUSC2, TWF1, TXN, TXNDC11, TXNDC12, TXNDC17, TXNDC5, TXNIP, TXNL1, TXNL4A, TXNRD1, U2AF1, UBA52, UBB, UBE2B, UBE2D3, UBE2G1, UBE2G2, UBE2I, UBE2J1, UBE2J2, UBE2K, UBE2L6, UBE2M, UBE2O, UBE2Q1, UBE2Q2, UBE2R2, UBE2S, UBE2V2, UBE2Z, UBE3A, UBL3, UBL4A, UBL7, UBQLN1, UBQLN4, UBR4, UBR5, UBTF, UBXN6, UFC1, UFD1, UFM1, UPF1, UQCC1, UQCR11, UQCRC1, UQCRC2, UQCRFS1, UQCRH, UQCRQ, UROD, UROS, USF2, USP22, USP47, USP7, USP9X, UTP11, VAPA, VARS2, VBP1, VCL, VCP, VDAC1, VDAC2, VDAC3, VGLL4, VIM, VKORC1, VMP1, VPS26A, VPS28, VPS29, VPS35, VPS37B, VPS72, VTA1, VTI1B, WAC, WAPL, WARS1, WASHC4, WBP1, WBP2, WDR1, WDR13, WDR45B, WDR54, WDR6, WDR77, WDR83OS, WIPI2, WSB1, WTAP, WWP1, XBP1, XPO1, XPO6, XRCC5, XRCC6, XRN2, YBX1, YBX3, YIF1A, YIPF5, YIPF6, YKT6, YME1L1, YPEL5, YTHDC1, YWHAB, YWHAE, YWHAG, YWHAH, YWHAQ, YWHAZ, YY1, ZC3H11A, ZC3H15, ZDHHC16, ZDHHC4, ZFAND5, ZFAND6, ZFP36L1, ZFP36L2, ZFP91, ZFPL1, ZFR, ZMAT2, ZMIZ1, ZMYM6, ZMYND11, ZNF207, ZNF395, ZNF410, ZNF511, ZNF638, ZNF655, ZNF672, ZNG1A, ZRANB2, ZYX

Column: pone.0006162.s009.doc-0-Gene_Symbol
Caption: expressed at levels similar to those tERGs, which had lower expression levels (Figure 3, **Table S7**)  tERGs used in this study(0.05 MB DOC)  Click here for additional data file
Genes (13): ACTB, ALAS1, B2M, GAPDH, GUSB, H6PD, HMBS, HPRT1, PGK1, PPIA, RPLP0, TBP, TFRC

Column: pone.0006162.s007.doc-0-Gene_Symbol
Caption: were found in the upstream region from transcription start site of all 13 nERGs (**Table S5**)  CpG islands analysis in the upstream region from transcription start site of 13 nERGs(0.04 MB DOC)  Click here for additional data file
Genes (12): ARL8B, CTBP1, CUL1, FBXW2, GPBP1, LUC7L2, OAZ1, PAPOLA, SPG21, TRIM27, UBQLN1, ZNF207
